Source: Rummagene, which extracts columns of genes from supplementary tables. Genes are given as human symbols even where the study used another organism, and not in the table's order.

Genes (10): ARHGDIA ECHS1 FGA LMNA MB MYL9 NME2 PRDX6 TPI1 VIM
Column: JO2022-4215097.nxml--Gene_ID
Caption: matched in the database, mass spectrometry probability score, and percentage of sequence coverage match. **Table 2**  List of differentially expressed proteins with regulation status, fold ratio, and ANOVAVIMTPI1PRDX6ECHS1ARHGDIANME2FGALMNAMBMYL9

Paper: PMC9054473
